Paper: PMC12373734
Gene lists read by software from the paper's tables and supplementary files (Rummagene). Names were converted to human gene symbols, whatever the organism studied; row order is not kept.

Column: 41598_2025_Article_14107.nxml-Table_8-Dimensions_criteria
Genes (11): SLC25A3 PCSK6 PSMA3 SHOC2 UCN3 PHC1 PHC3 PSMA2 PCSK2 PHC2 UBXN11

Column: 41598_2025_Article_14107.nxml-Table_9-Dimensions
Genes (10): PCSK2 PHC2 SLC25A3 UBXN11 PSMA2 UCN3 PHC3 SHOC2 PCSK6 PSMA3
